Gene lists read by software from the paper's tables and supplementary files (Rummagene). Names were converted to human gene symbols, whatever the organism studied; row order is not kept.

Genes (89): AKT1, ANGPT2, APLN, APP, CAV1, CAV2, CCL2, CCN2, CD44, COL4A1, COL4A2, COL5A1, COL5A2, COL8A1, COX7C, CTHRC1, CXCL1, CXCL2, CXCL6, CXCL8, CYB5A, EDN1, EGFL7, ESAM, ESM1, FABP4, FABP5, FN1, FURIN, HMOX2, ICAM1, ICAM2, IFI27, IFI6, IGFBP7, IL32, ISG15, ITGAV, ITGB1, JAG1, JUNB, JUND, LTB, MMP10, MMP2, MT-CO2, MT-ND1, MT-ND5, MT2A, MTCH1, MYH9, NDUFA12, NDUFAF3, NDUFB4, NDUFS6, NFKBIA, NOS3, NQO1, NRP1, NUCLEOLIN, PGF, PLAT, PLAU, PON2, PRDX5, PRNP, PSIP1, PTGS1, PTGS2, PTX3, PXDN, RELB, SERPINE1, SMAD3, SOD2, STAT1, STK25, TAGLN, TGFB2, TGFBI, TGFBR2, TIFA, TIMP2, TNFRSF12A, TNFRSF4, TNFSF15, TNIP1, TRAF1, VCAM1
Column: 41467_2020_18957_MOESM4_ESM.xlsx-Figure_1d-Figure_1d

Genes (25): ABCF3, ALG3, AP2M1, CAMK2N2, CHRD, CLCN2, DVL3, ECE2, EIF2B5, EIF4G1, EPHB3, FAM131A, FRMD4A, MACF1, NCOR2, POLR2H, PSMD2, RUNX1, SERPINE1, SIPA1L3, THPO, THSD4, TRIM56, TRIO, VWA5B2
Column: 41467_2020_18957_MOESM4_ESM.xlsx-Figure_5b-Figure_5b; 41467_2020_18957_MOESM4_ESM.xlsx-Figure_5c-Figure_5c

Paper: PMC7566596
